Source: Rummagene, which extracts columns of genes from supplementary tables. Genes are given as human symbols even where the study used another organism, and not in the table's order.

Genes (1708): SDK1, UBN1, GPR158, HUNK, INTS6, DOCK9, SLC9A2, GNAI1, PCDHA7, PNP, RNF20, SETBP1, ASXL2, PIM1, PTPRT, NEGR1, MYO1E, LARP4, DBN1, CA12, VASP, MINDY2, HEY1, ATF2, CBL, IP6K2, PDCD4, H3-3B, PURB, URM1, RIT1, YOD1, RAP2C, LRCH2, NUP50, TTC3, KCTD16, CREM, AKT3, SLC8A1, ATP11C, SEMA6D, RNF14, RGS5, RYBP, SND1, CNOT7, TIGD6, NAALADL1, TMEM106B, RBM12, SUPT6H, YWHAQ, RAD18, NMNAT2, CLASP1, VIM, HSP90B1, SMIM15, UBE2H, GPCPD1, ZNF280D, PCDHA2, TFEC, IPO8, TANC1, MAP3K7, POLR1C, TRPS1, ENAH, NPAS2, AGFG1, POGZ, CXCL11, VEGFA, PRPF40A, STK39, EIF1AD, SLC25A30, RAB18, BCL2L2, MEIS1, EEIG1, TRMT5, STX6, SOX4, ELMO1, INPP5F, GLCE, OSBP, FAM91A1, SMARCD2, PLCB1, RAB8B, GLI3, BICD1, SNX16, MAP1B, SMURF2, TSHZ3, CADM2, CDK13, USP15, TMEM123, RAP1A, RAB5A, SLC35F1, RNF44, HSPE1, PFKM, MMD2, PHC3, PLXNA4, CASP2, ANO4, ESRRG, FLRT3, ANGPTL2, NR4A3, GRK6, WARS2, TMED5, MKRN1, STEAP2, PIK3C2A, CITED2, FOXQ1, SFRP1, MRO, VAPA, ARPC3, NPTX1, U2AF2, ZNF365, EIF2B1, RUNX1, SH2B3, MNT, HIF1A, OLFML2A, BCLAF3, GNS, TASOR2, TTR, AGPS, RAB11FIP2, SDCBP, S100A7A, GRIA3, NGF, FOXP4, ZBTB44, NOL4L, SOBP, ZFP36L1, TRHDE, RARB, FUT9, KLHL14, DUSP8, LRRC8A, GLS, ZIC3, UBE2R2, AP2M1, MBTD1, GPR6, NDRG3, CA8, RPS6KA5, RTL9, DIP2C, SANBR, SMG7, AP1G1, MOG, ASB6, PRDM1, MXD4, CD164, DACH1, LDB2, MYT1L, PCDHA6, SOWAHC, HNRNPA1, GCLC, BCAP29, PSIP1, ZNF217, GLCCI1, MEA1, SUPT16H, SERBP1, ULK1, PCDHA5, WDR1, PAFAH1B1, PCDHA12, OTUB2, ARL8B, MMD, FST, CPSF7, THAP12, RBM47, MXD1, MLLT10, EAF1, RALA, UTP14C, TIPARP, ZDHHC5, GPD2, MAP4K3, CALN1, IFT52, HSPD1, RNF150, HS6ST2, CCR7, PRKACB, CLCN3, IRF6, CD47, ANXA2, ITGB3, ATP6V1B2, POLA1, RABGAP1L, GOLT1B, SYBU, CHIC1, CGGBP1, CAAP1, ANXA4, CXCR4, NDST1, ZNF236, KLF13, GLYR1, TAF5, MASTL, MXI1, PASK, ZNF827, GNA13, MAGI1, SFRP2, SSR1, REEP3, SPEG, TCF7L2, SLC30A9, DLG5, EPB41L2, CASK, SMARCC1, ONECUT2, NRP1, ATXN7L3, RBMS2, GSPT1, COMMD8, B4GALT1, NAB1, TEF, HNRNPK, EBAG9, GNE, CNOT1, POGLUT1, ASH2L, ETV1, BMF, UBE2J1, CADM3, ARFGEF2, ZBTB41, TFAP2B, MTF2, TPD52L2, FAIM, CEP85, KIF3B, ELOVL6, TMEM255A, PELI2, PAK1, FAM8A1, SORBS2, ZCCHC8, PPP1R12B, FYB1, PCNP, PFN2, DCUN1D1, IL10, XPNPEP3, ACVR2B, EEF1AKMT2, CACNA1E, ASPH, GRHL2, ZDHHC3, PA2G4, MED14, TUSC3, SCAF11, GAN, DYRK1A, TERF2, FKBP5, VEPH1, FBXL16, PCDHA4, VEZF1, LEPR, MSRB3, PCDHA8, PLEKHM1, PSMF1, JAK2, LOXL3, NOTCH3, DRD1, MS4A1, PBX3, MPPED2, MRFAP1, RUNX2, CEP120, ACBD3, ELOF1, EMC7, FMNL2, PEA15, USF2, DCK, TNKS2, ELL2, TPD52, SEC63, HLCS, MYL12B, PPTC7, KANK4, GCNT4, ZBTB4, DNAJB14, GDF6, KIF2A, CUX1, DMPK, RAI2, UHMK1, VPS37B, YWHAH, RNF38, DGKG, STUM, DCP2, FBP1, ABHD6, NEBL, THBS3, TMTC1, ARHGAP31, VAMP2, FGF14, MIDEAS, CERS6, PLK3, SYNCRIP, FBLN2, SLC25A53, RAB27A, MAP1LC3B, FKBP1A, HNRNPUL1, CERT1, GLIS2, ACHE, ZMYM4, QSOX2, MYO6, ANKRD50, ARF3, WBP2, SGPL1, MLLT3, FAM199X, PHKG2, PTPN1, STX12, ERBB4, PML, ANP32B, MYL12A, PER1, NMT2, CHSY1, ANKRD13C, GALNT4, MAPK8IP3, DCAF12L1, SEC62, S1PR1, DLC1, MEOX2, DNER, LPP, RC3H1, ANKRD52, HDAC4, SAT1, STK32B, NSF, XIAP, CYP11B1, CISD2, SLC44A1, FNDC3A, HELZ, G6PD, PRKCE, GSPT2, NIN, ING5, NXT2, ATL3, DGKZ, PARP11, NSD1, STAT4, E2F5, CHD6, LAPTM4A, AKAP11, RASA1, ODC1, ZNF592, CKAP5, BNIP3L, BSCL2, ZZZ3, LHFPL3, EIF3J, SPOPL, EMX2, BSN, RPE, MIPOL1, PHF1, ZRANB2, SYN3, EFNB2, SLC1A2, CALM2, ADAMTS6, TRIM2, TRIAP1, CMPK1, PTPRG, WDR6, ZNF580, CDK14, PTGFRN, HAS3, NCK2, CEBPZ, DNAJC13, ARF4, SLC10A3, TAL1, FAM107B, KCNJ15, PLAG1, EDEM3, PCDHAC2, SRSF9, SECISBP2L, MAP3K1, RO60, GNPNAT1, KMT2E, COL19A1, MRTFB, EIF2S3, WIPF2, JARID2, NEUROD1, RBMX, CBX6, TMEM47, SYNJ1, CAPRIN1, NDEL1, IMPACT, HIVEP3, LRATD1, ZNF800, KRAS, CARMIL1, INMT, NRN1, SLC6A6, CTNND2, PLEKHA5, PDGFA, DDX3Y, PDE7A, FBXO22, GPR85, SHROOM3, DAZAP1, RHOBTB3, NNAT, FHIP2A, ABHD13, DVL3, ABL2, USP12, PTMA, C2CD5, CELSR3, TMEM68, AP3M1, RSBN1L, HIGD1A, RASAL2, TANC2, PTPRK, PHF3, DCP1A, DAG1, TPM3, NRP2, RFWD3, PLPPR4, TAGLN2, ARCN1, RHOT1, TBP, MEX3B, SRP19, CDK4, CAV1, IDE, IKBKB, LRRC59, NEDD9, SYNGR2, MRTFA, PIKFYVE, DMRT2, YTHDC1, PREX1, TGIF2, VDAC1, THRB, SLC6A15, OTUD5, INA, KLHL36, ZC2HC1C, KCMF1, RIMOC1, TMEM243, PTBP3, SMIM14, ATP6V1C1, PHF2, PPP2R2C, AMOTL2, SRRM4, SERPING1, KIF14, XPO6, SLC8A2, CCDC141, MORC3, CELSR2, NEXMIF, LRRK1, PTPN12, FBXO11, DDX5, VPS39, CAVIN2, KCNJ2, MAPK1IP1L, AP1S1, SMARCAD1, PSEN1, EDN1, OSBPL9, B4GALT4, ATP9A, GPR107, RSPO3, CTDSP1, MC2R, TMEM64, MOB3C, SRI, PHLPP2, BLCAP, NAA20, KANK1, MRPL19, DYNLT3, EMB, CDON, TMOD2, CAB39, AGO3, YTHDF3, TSC1, U2SURP, ADGRA3, PICALM, IL6ST, HMGCR, HNRNPC, RUNX1T1, AKAP12, SMU1, KNOP1, KDM5A, RIMS1, PHTF2, POLDIP3, PPP6C, H3-5, ALG1, TFRC, BDNF, SLC16A3, NAV3, LRAT, GAS2L1, PTPRD, TPM1, YWHAE, FNDC3B, SCOC, NAALADL2, BAAT, RICTOR, AJUBA, MITF, MKLN1, BHLHE40, NINJ1, RASL10B, SYNE1, BOD1L1, STK24, DICER1, DOLPP1, CRK, TTC7B, SP1, ZNF26, SULF1, TRIO, TNKS, MIMS2, CDC42SE1, FANCF, IL6R, VPS45, SYNJ2, IMPDH1, MARK1, HMGXB4, CLTC, FBRS, GCSAML, MMP16, CTSC, TMEM178A, PABPC1L2B, IGF1R, YWHAZ, TMX1, GMFB, LSM14A, KDM7A, KCNA5, RCAN2, DLG1, RNF43, PCDHA9, ORC6, PDE12, GCH1, TNRC6B, TM4SF1, MDGA2, PPP4R3B, PACS1, KLHL42, COL4A3, HIC2, TRAPPC8, TRA2B, C9orf152, KLHL15, XPO1, NUCLEOLIN, KHNYN, RFFL, PPARGC1A, SATB2, PPM1A, TRAPPC14, ARPC1A, TRANK1, STK35, SRPK2, PCDHA10, UTY, PCSK7, NAP1L1, HAUS3, SP2, BET1, PABPN1, KDSR, COPG2, SLC7A6, KMT2A, LHX6, WTAP, BMP6, FBXW7, ANKRD29, PCGF3, SERINC3, AMOT, EOGT, FZD3, BMPR1A, BLOC1S5, SMYD4, NLN, ZC3HAV1, SETD5, RRP1B, SNX4, ARRDC3, MED1, SOX6, HNRNPF, CNTN2, LMAN1, MYRF, NCOA1, CCSAP, BAG5, ENGASE, ARK2C, SNAP25, C1GALT1, TSC22D3, MIER1, PHC2, CANX, FAM222B, MRPL22, PMPCB, FN1, RFLNB, DGKH, UTRN, IFT57, MAPKBP1, PRLR, PNKD, PCARE, WDFY1, ABHD3, HS2ST1, CERS2, ATXN1L, WBP1L, ETS1, KLK10, GNB1, KLHL3, KLF4, ENC1, HMBOX1, SH3TC2, NR4A2, MTRR, HYCC1, CRYBG1, PARD6B, MAP7D1, PIP4P1, WDR48, RNF111, ARFIP1, RETREG2, TMED7, MTSS1, FRMPD4, CLPX, ARHGAP32, FUBP1, RAD51, ZBTB6, GNPTAB, PDIK1L, SLC24A4, GNPDA2, MYO15A, RNF145, SLC38A3, EML3, NR3C2, NAT1, NGFR, QSER1, C6orf89, EHMT2, GABRA1, NETO2, IGF1, AMPH, NABP1, SPATS2L, SEC61A1, AXL, ZNF608, ZNF609, OSTF1, IGF2BP3, FBXW11, ABHD2, MAT2A, PCDHA3, MAL2, MPP7, PRKAG2, SNX2, KIN, PALLD, CNBP, WAC, PPP1R16B, CYRIB, THUMPD3, ATF7IP2, NRSN2, ARL5A, GOLPH3, MPLKIP, TSPAN4, SMG1, TNFRSF21, MYOCD, TLCD5, PEX26, TGIF1, NUFIP2, FLI1, SSX2IP, UBN2, SH3GL1, LASP1, PTPRA, GRM4, YES1, UNC119B, LETM1, CCND1, CNOT4, TPK1, TACR1, TBC1D9, SH3BGRL, UFM1, CXCL6, IPO5, OTUD3, RAP1B, GDAP1, MINDY3, HACD3, NCOA3, ADAM10, VGLL4, FZD7, EPHB1, GLP1R, SIN3A, DMWD, PHOX2B, RALGAPA1, SLC16A6, WASL, FXR1, CHD9, KAT6B, USP14, TOX, MRAS, LMO3, ADAMTSL3, ZNF148, NUCKS1, ASCC1, CAMTA1, RSBN1, PI15, OTX2, KLHDC9, ERF, PEAK1, FBXO28, NR3C1, DTNA, YPEL2, SRSF6, PCDHAC1, AZIN1, ARID2, PHF6, MAX, ANKRD23, STC2, FBXO33, SUB1, HNRNPU, SAMSN1, LIMCH1, RRBP1, ANKRD34B, VLDLR, SACK1A, ZBTB8A, RGS7, QKI, TRAPPC3, TNPO1, NAV1, HLTF, ARF1, MCL1, CDK9, WIPF1, GPR88, AMMECR1L, RBMS3, JMY, ABCA1, MAPK1, FOSB, SERPINB9, CRKL, ARPC5, WIPI2, RAP2B, BMPR1B, SLC29A3, CCDC146, ZNF280C, PARVA, MCAT, CEP112, RTN3, SEMA3A, MTX1, ACACA, FGD4, MAP3K3, MPZ, MTPN, NCBP1, CHST11, SHTN1, POGK, NBEA, MIER3, BANP, WLS, GJA1, ATG13, GXYLT1, PPP1R3B, WNK3, OSBPL7, NSD2, LCOR, KCNIP3, MRPL35, SAFB2, FRS2, JCAD, JUND, NKX2-4, CALM1, PLXNC1, TMEM108, UNC50, SRM, DDX42, NIP7, GHITM, PPP3R1, ARHGEF3, HADH, YIPF6, GTPBP2, TBX3, SPRED1, EIF2AK3, NFAT5, EYA1, NME1-NME2, PTGER3, KCNS3, SH3GLB1, SMAP1, TGFBR1, BOLL, TLK2, GOLGA1, SLAIN2, CBX3, SLC31A1, CNN3, PXYLP1, OAT, RAD9A, RBMXL1, ZNF516, CREBZF, ARG2, MYEF2, EREG, RTCB, N4BP1, PDAP1, ZNF652, PEX2, PNN, SLC23A2, RNF138, MTMR4, INSM2, DPY30, OAS2, PPP2CA, MT1H, SYT11, KRIT1, KALRN, ANKIB1, ALKBH5, SENP6, IGFBP5, CSNK1G1, CDS2, NR2C2, SUSD1, CNOT6, FUBP3, SLC39A10, MAN1C1, CTNNB1, TTC14, SYT1, ZNF281, PHF8, COIL, CREBL2, LIX1, HOOK1, PDLIM5, HNRNPA3, TIMP3, SERP1, ZFP91, MZT1, EIF1AX, PLK2, ATG14, ZFP36L2, HECTD2, AFF4, KPNA3, SLC25A36, POLE4, SRSF1, SLC25A22, SS18, RTL8B, ADAM12, PDS5A, SLC16A14, ARHGAP20, COPS7B, FSTL1, BAG4, DLG4, SCN1A, EPB41L1, HAND2, CAV2, PTPRS, KLF12, SKIC8, USP25, TENT5C, SLC37A3, DDX3X, ATP7A, SEC23B, ATRNL1, ZMAT3, CEP350, RP2, PRKACA, PLEKHA1, ANP32E, SLC2A13, RNF40, FOXP1, DGKE, DKK1, BCL11A, PRP4K, TENT4B, PPP1R12A, MAGI2, CREB3L2, VHL, RORA, TMT1A, BMAL1, GABRB2, RANBP2, BPNT1, PHAX, ADPGK, MECOM, DPY19L3, ALCAM, CPA4, SPTLC3, PCDHA13, CYLD, EBPL, FBXL14, GTF2B, SNAI2, CCNC, EVA1C, ADGRL1, PAX7, ANKMY2, BCKDHB, KCTD10, DLGAP4, SLC35B4, SAMD8, PLS1, CCDC170, TOMM70, GMCL1, SLC35G1, ZNF146, MGAT4A, PPP1R11, IPO9, FOXM1, SMARCA4, IDH2, HP1BP3, SPTBN1, LARP1B, AGO1, PCSK2, FAM168B, ID4, HOXA10, LMBR1, ELF1, DDX18, THBS1, CAP1, OXCT1, NRK, TFE3, PAX3, IPMK, HACE1, PTGR3, INO80D, ZNF185, KDM2B, CCND2, ZBTB21, C2orf69, KLC2, ADCY1, RAB3GAP2, PPM1B, ZNF250, RASSF8, GDAP1L1, HIPK1, CDH2, NR1H3, TMCC1, GRIN2A, BAZ1A, TKT, CACNB4, MAN1A1, NDUFS1, NACC1, RNF19A, UST, SLC39A9, NADK, PHLDA1, SH3BGRL3, CEP44, ITK, PALS1, ARMCX2, PTBP1, DNAJA2, ZBTB38, PKD2, SCD, BSDC1, EYA4, DAB2, SEC22B, SPRY4, GABBR2, RAPGEF2, TEX2, SDC2, FRAS1, NCAPD3, MSANTD2, PHF24, API5, AP3D1, ATP8B2, DAAM1, PDK1, WRNIP1, PFDN1, TMEM41A, MCTP1, UBE2D3, KMT5B, LRRFIP1, WNK1, CDH20, NFATC3, KITLG, SAMTOR, BTAF1, RELCH, CNKSR2, NME2, SOX12, CD2AP, SHCBP1, CMTM4, PPP1R9A, ARID5B, TGFBR3, DDX6, ZC3H7B, BMI1, TNRC6C, KHSRP, POLE3, HMGN1, COL4A4, SMAD4, MSI2, PRKG1, KCND2, FAF2, BACH2, ZNF248, SLC7A2, RPL15, SMAD2, NALF1, SNX13, RHOBTB1, MTAP, RCN2, SEMA6A, MYLK, RBM45, PUM2, DENND5B, SOX9, FGF17, PRCP, RBM24, CLK1, ZBTB11, NTN1, ADAMTS5, TCF4, TBC1D15, SLC5A3, ABCB7, PIAS3, CTDNEP1, COL6A3, CD28, SRGAP2, E2F3, DLX1, CD274, PAIP2B, CCDC50, BNC2, MIB1, HNRNPH1, E2F7, CAPZA1, PTGS1, STARD7, TRIM8, CALD1, ANKRD13A, SLC35B3, BNC1, CYTH1, KTN1, ATP11A, SENP5, STAG2, TMSB4X, SDHC, BRWD3, PPIB, ACER2, CPLX2, G3BP2, ARMC1, TASOR, COPS2, ZNF326, LAMP2, DDX55, PAN3, FOXN3, MED21, KAT6A, TTPAL, SNTB2, CCSER2, PWWP3B, SREK1, EFS, CEMIP2, OSBPL8, CDC50A, ZSWIM6, SFPQ, ATP6V1A, ADCYAP1, TSC22D4, VGF, ACTB, PIK3R3, TAB3, FNBP1L, SLC38A2, ARHGEF18, POLR3G, BTBD3, FAM117B, C6orf120, RNGTT, SPCS2, NPAS3, USP33, MARCKS, THTPA, MPZL1, CCL2, RUFY2, RAD54B, SON, RAD21, BHLHE22, SPTSSA, ASB14, MTDH, TAF1B, PDCD10, CHEK1, PLPPR1, MAP7, SRSF3, TOR1AIP2, CDC42, ZFHX4, MAP4K2, CAND1, LEF1, RNF213, CTSV, NANP, TRIM41, GABPB1, AK4, NEDD4L, UBE2D2, PCDHA11, SMARCC2, CPED1, CRIM1, TSPAN3, TNPO2, NAMPT, WWC2, BHLHE41, PCDH19, BCL11B, CREBRF, SYP, CTBP2, MTMR12, TDG, ANKS1A, BRI3BP, LYST, LRATD2, MON2, ABCC5, MLF1, NONO, ZNF24, VMP1, ZIC4, KDM5C, PTPRF, KLHL5, RBFOX1, RABEPK, SHANK2, CPEB1, TBC1D5, MBLAC2, BCL7A, LIN7C, PPP2R5A, NCDN, DYRK1B, GSKIP, TGOLN2, NDFIP2, MATR3, NDRG1, PGM2, NAP1L5, NOTCH2, FPGT, SMG6, SEC24D, OGT, PPM1H, SGCB, IKZF2, TNS3, GPR137C, TPPP, RAC1, SKIDA1, PUS7, TSPYL4, SLC7A11, PSD3, BIRC6, ZNF3, ABI2, RAB43, SGIP1, G2E3, KCTD13, PBX1, UBQLN1, TSPOAP1, JOSD1, TBL1XR1, AGAP2, C5orf22, CPD, EFNA3, NR1D2, RNF185, SLC26A2, PIK3CA, HCN1, DCAF12, ARB2A, TRIM24, RPGR, ATP6V0C, HIVEP2, PCDH17, PAK5, TPM4, ZNF597, ATG3, DHDDS, ZC3H12C, CSNK1G3, BAZ2A, AIF1L, KLF5, VAMP4, SMARCA2, CTPS1, RAB11FIP1, HOXB4, PRPS1, RGS9BP, YLPM1, EIF4E3, NETO1, ACAP2, NFIA, NAA15, SH3PXD2B, LDLRAD4, TSPAN9, MGLL, ADGRL2, RBM7, METAP2, LRCH1, UBR5, FTL, RIT2, TMEM245, ADAR, CEP41, TDP1, PTEN, ARPP19, RBFOX2, PPIL6, FBXL20, DMD, CYP4B1, KLHDC10, VAT1, IPO7, RIMS4, KDELR2, PGAM1, DESI2, AP1S3, CTTNBP2NL, CLOCK, CYB5B, NOD2, SLC25A1, RTKN2, CNTNAP2, BAP1, NRCAM, SMARCD1, TAOK3, SLC10A7, PITPNM2, MSL1, DIMT1, SUZ12, MAPK3, ZDHHC21, CYP2U1, ZNF547, RAB11A, ASH1L, EIF4B, TSPYL2, WEE1, PTAR1, ZMYND11, FAM168A, SUSD6, VTI1A, PDE10A, PKIA, USP46, RNF141, CCP110, SLC25A25, PRKCI, PLEKHO2, SNTB1, SLITRK3, GCG, RAD23B, EIF4A1, TK2, DNAJC5, ARHGAP5, GIT1, DLG2, PHC1, DHX15, HGF, PGD, METTL21A, SOX5, NKAPD1, HSD17B11, ETFA, PCGF5, RIOK3, FUS, LUC7L2, CDK6, SRSF7, MET, TENM1, POPDC1, DDX17, HELZ2, ARHGAP21, CAMSAP2, DMXL1, EML4, WDR19, PSKH1, ATRX, DSCC1, MRPS25, EEIG2, TYRO3, EPB41L4B, GLIS3, RTN4IP1, UBE4A, LIFR, RAB6A, SASH1, PBX2, GPBP1, SMARCB1, JAM3, NFIX, ITSN2, SELENOT, IL17RD, JPT2, BCAT1, MAB21L1, NALCN, MAP2, WT1, EGR3, PAX6, SLCO1A2, MEIS2, HMGN3, MN1, CORO1C, NET1, ZFHX3, CREB5, SRC, ADISSP, MEX3C, NELFCD, CYTIP, ZBTB10, CLASP2, SLC71A1, KCNMB2, TWF1, MINK1, EIF4E, MAP1A, ANTXR1, PIRT, TMEM135, ANKH, NECAB1, ST3GAL1, MCHR1, PCDHA1, HS3ST3B1, LARS1, ARIH1
Column: DataSheet_1.xlsx-UpregulatedHighvsControl-Unnamed_0
Caption: Click here for additional data file

Paper: PMC6748029 (part 1 of 6)
